Gene lists read by software from the paper's tables and supplementary files (Rummagene). Names were converted to human gene symbols, whatever the organism studied; row order is not kept.

Genes (88): ALDH1B1 AMOTL2 ANKRD9 ANTXR1 ASPM AURKA AURKB B2M B4GALT2 B9D1 BCAR3 CALD1 CAP2 CCN1 CCNE2 CDC20 CDC45 CDCA5 CDR2L DCBLD2 DEPDC1B DYNC2I2 EMP2 ENAH EPB41L1 ESPL1 EXTL2 FARP1 FBLN1 FERMT2 FOXM1 GAPDH GNAI1 GPRC5A GPT2 GTF2IRD1 GTSE1 HILPDA KDELR3 KIF2C LAMB1 MAL2 MEIS2 MID1 MYBL2 NQO1 NR2F2 NUAK1 OIP5 ORC6 PACSIN3 PARVA PCDHGC3 PGK1 PHLDB1 PKMYT1 PLAT PLK2 PLPP2 POGLUT2 PPIC PSPH PTPRF PYCR1 RAD51 RAI14 RBFOX2 RHPN2 S100A16 SACK1D SDC2 SGCB SHB SLC6A8 SMARCA1 SMTN SPAG5 SPR SPRY4 TK1 TLCD3A TMEM54 TOM1L1 TPD52L1 TRIB3 TSPAN6 WWTR1 ZDHHC9
Column: 1471-2407-10-666-S3.XLS-Tabelle1-GENE_SYMBOL
Caption: 146 genes of the TLDA **3**  Additional file 3Gene identifiers of the TLDA 96a platform. 93 genes were selected as CTC candidate genes for the RT-qPCR analysis of blood and tumor tissue samples from cancer patients. Additionally, three house-keeping genes (B2M, GAPDH, and PGK1) were chosen as an internal reference  Click here for file

Genes (326): ADGRG6 AIFM1 ALDH1B1 ALDH7A1 AMOTL2 ANKRD9 ANLN ANTXR1 ANXA8 ARHGEF10 ASAP2 ASPH ASPM ATAD2 AURKA AURKB AVPI1 B2M B4GALT2 B9D1 BAG2 BAMBI BCAR3 BTBD3 BUB1 CADPS2 CALD1 CAP2 CAV1 CBS CCDC34 CCN1 CCNA2 CCNB1 CCNB2 CCND1 CCNE1 CCNE2 CD109 CDC20 CDC45 CDC6 CDCA2 CDCA5 CDCA7 CDCA8 CDKN2A CDKN3 CDR2L CELA3A CENPA CENPF CENPH CENPL CENPM CENPN CENPU CENPV CEP170B CEP55 CHAF1B CHPF CIP2A CKB CLDN4 CMTM4 CNN3 CNOT12 COL4A5 COL6A1 COQ4 CRYZL1 CSRP2 CTNNAL1 CTSV DBN1 DCBLD2 DEPDC1B DHCR24 DHCR7 DLGAP5 DLL1 DONSON DPCD DSG2 DYNC2I2 EFCAB11 EFEMP1 ELOVL6 EMP1 EMP2 ENAH EPB41L1 EPCAM EPHB2 EPS8 EPS8L1 ESPL1 ETV5 EXO1 EXOSC4 EXTL2 FAM241B FANCG FARP1 FASN FAT4 FBLN1 FBXO5 FERMT2 FHL2 FKBP10 FKBP14 FOXC1 FOXM1 FRMD6 FSTL1 FXYD3 GAPDH GCAT GFI1B GGH GLRX2 GNAI1 GNG12 GNPNAT1 GPC1 GPRC5A GPSM2 GPT2 GRID2 GSDME GTF2IRD1 GTSE1 GULP1 HACD1 HDGFL3 HILPDA HLTF HMGB3 HMMR HOMER1 HOXC10 HSPB9 ID1 IFT22 IRX3 ITGA3 ITGB5 KANK2 KDELR3 KIF11 KIF14 KIF15 KIF20A KIF2C KIF4A KIFC1 KLF5 KRT14 LAMA5 LAMB1 LAMB2 LAMB3 LAPTM4B LDLR LGR4 LRP11 LRP6 MACROD1 MAL2 MCM4 ME1 MEIS2 MELK MGP MID1 MISP MLPH MND1 MPZL1 MRRF MSRB3 MYBL2 MYH10 MYO10 MYO1C NAT14 NCKAP1 NDFIP2 NECTIN2 NEK2 NFIB NHSL3 NQO1 NR2F2 NUAK1 NUF2 NUSAP1 NXN OIP5 ORC6 P4HA2 PACRG PACSIN3 PAK4 PANK1 PARVA PAWR PBK PCDHGB1 PCDHGB2 PCDHGC3 PCGF2 PDE4D PEG10 PERP PGK1 PHLDA2 PHLDB1 PIR PKMYT1 PLAU PLCD3 PLK1 PLK2 PLOD2 PLPP2 PLS3 PLTP PLXNB1 PMEPA1 POGLUT2 POLR3H PPIC PRAME PRC1 PSMC3IP PSPH PTGR1 PTK7 PTPN13 PTPRF PTTG2 PYCR1 QPRT RAD51 RAI14 RASIP1 RBFOX2 RFC3 RHOD RHPN2 RND3 RRM2 S100A16 SACK1D SCD SCHIP1 SDC1 SDC2 SERPINH1 SERTAD4 SGCB SGCE SGO1 SH3BP4 SH3PXD2B SHB SHCBP1 SHMT1 SHROOM3 SKA1 SLC2A9 SLC35D4 SLC6A8 SMARCA1 SMC2 SMTN SNX24 SNX7 SOX12 SPAG5 SPR SPRY4 SYTL4 TBP TEAD1 TEAD2 TEAD4 TFAP2A TJP1 TK1 TLCD3A TM4SF1 TM7SF2 TMEM132A TMEM237 TMEM54 TMEM97 TNFRSF12A TNFRSF21 TOM1L1 TPBG TPD52L1 TPX2 TRIB3 TRIM26 TRIP10 TRIP13 TRIP6 TSKU TSPAN6 TTC39A TTK TUBB3 TULP3 UACA UBE2C ULBP2 WASF1 WEE1 WFS1 WWTR1 YAP1 ZDHHC9
Column: 1471-2407-10-666-S2.XLS-control-Symbol; 1471-2407-10-666-S2.XLS-endometrial-Symbol; 1471-2407-10-666-S2.XLS-cervical-Symbol; 1471-2407-10-666-S2.XLS-ovarian-Symbol; 1471-2407-10-666-S2.XLS-breast-Symbol
Caption: with RT-qPCR using the TLDA 384 format (microarray data are provided in Additional file **2**)  Additional file 2Microarray data of 356 differentially expressed genes  Click here for file

Genes (89): ALDH1B1 AMOTL2 ANKRD9 ANTXR1 ASPM AURKA AURKB B2M B4GALT2 B9D1 BCAR3 CALD1 CAP2 CCN1 CCNE2 CDC20 CDC45 CDCA5 CDR2L CHPF DCBLD2 DEPDC1B DYNC2I2 EMP2 ENAH EPB41L1 ESPL1 EXTL2 FARP1 FBLN1 FERMT2 FOXM1 GAPDH GNAI1 GPRC5A GPT2 GTF2IRD1 GTSE1 HILPDA KDELR3 KIF2C LAMB1 MAL2 MEIS2 MID1 MYBL2 NQO1 NR2F2 NUAK1 OIP5 ORC6 PACSIN3 PARVA PCDHGC3 PGK1 PHLDB1 PKMYT1 PLAT PLK2 PLPP2 POGLUT2 PPIC PSPH PTPRF PYCR1 RAD51 RAI14 RBFOX2 RHPN2 S100A16 SACK1D SDC2 SGCB SHB SLC6A8 SMARCA1 SMTN SPAG5 SPR SPRY4 TK1 TLCD3A TMEM54 TOM1L1 TPD52L1 TRIB3 TSPAN6 WWTR1 ZDHHC9
Column: 1471-2407-10-666-S4.XLS-Tabelle1-GENE_SYMBOL
Caption: ovarian cancer tissues than in tumor tissues of breast and endometrial cancer patients (GAPDH 2**4**)  Additional file 4Gene expression in tumor tissues. The percentage of breast, endometrial and ovarian cancer patients with gene expression detected by RT-qPCR is shown for each of the 93 candidate genes and for the three internal reference genes (B2M, GAPDH, and PGK1)  Click here for file

Paper: PMC3013085
